Source: Rummagene, which extracts columns of genes from supplementary tables. Genes are given as human symbols even where the study used another organism, and not in the table's order.

Genes (6): EGFR, ERBB2, HGF, KDR, MET, STAT3
Column: jcm-09-01427.nxml--Target
Caption: routinely. Moreover, in gastric and oesophagal cancer several genetic alterations have been reported [6,49,50] (**Table 4**)  Most recurrent genetic alterations in oesophagal and gastroesophageal cancersGeneTP53PIK3CACDH1HER2ARID1AKRASPTENRHOAAPCERBB3CTNNB1METSMAD4FBXW7

Genes (8): CCND1, CDKN2A, EGFR, FAT1, KMT2D, KRAS, PIK3CA, TP53
Column: jcm-09-01427.nxml--Esophageal_Cancer

Genes (14): APC, ARID1A, CDH1, CTNNB1, ERBB2, ERBB3, FBXW7, KRAS, MET, PIK3CA, PTEN, RHOA, SMAD4, TP53
Column: jcm-09-01427.nxml--Unnamed_2

Paper: PMC7291039
